Source: Rummagene, which extracts columns of genes from supplementary tables. Genes are given as human symbols even where the study used another organism, and not in the table's order.

Genes (92): CAMK4, DNPH1, ENO3, CMAS, PLEKHO1, KCNK5, NPW, MICAL1, SLC35E1, C1QBP, ART5, CYLD, C11orf71, NSRP1, NME5, HDAC8, RYBP, BPTF, POMT1, DCBLD2, PROM2, ANAPC16, SPOCK3, DMAC1, TRIM62, FKBP1A, KITLG, NT5C, ACSL5, CDK11A, MTMR11, PCOLCE2, USP30, ANKRD54, PSMB3, ZDHHC1, ZNF114, COX6B1, PHF7, PRDX1, TENT5C, NASP, CACNA2D2, SCRN3, PPM1J, DLL1, CDKN2AIP, ANKRD52, GCSH, IFIT5, ZNF181, SNCG, RAB37, CDKL2, LRRIQ1, IGHMBP2, HSF4, ATP5F1D, STEAP2, AP1M2, FGF9, PEX11B, NAA38, PSME1, IRAK4, WDR81, TTC9B, FEZ1, C4orf33, APBB1, DCLRE1B, OXLD1, SLC2A11, EPN2, TUBGCP6, CDH15, EIF2AK2, SLC12A4, ZNF761, PLEKHN1, ZNF16, PDCL, PGPEP1, TRMT44, DYNLL1, ATP5MF, C2orf42, INTS13, HTATIP2, ARHGEF40, CD46, SEMA4G
Column: 41419_2023_6204_MOESM9_ESM.xls-data_qcctopcc-PCCs
Caption: gradually increases from QCCs to PCCs (Fig. 3B–C, Supplementary Fig. S3A, and Supplementary Table **S6**)  Table S6.xls

Genes (91): CDKN2AIP, TNFRSF11A, NDUFV2, NR2C2, RNF185, TRMT44, ZDHHC18, TRAPPC4, CHST7, CCDC97, DNM1, POLR2L, TCF7L2, ADCY7, DXO, SULT4A1, HAUS4, ZNF710, EOGT, JAG1, TAF7, ZNF584, FIGNL1, SH2B2, PSKH1, TINCR, HES2, ZNRD2, ATG2B, TFAP2A, ALG11, NOSTRIN, KLF13, DCTN5, GUCA1B, RAB3IP, DRC12, SETD1A, RASSF5, MSMO1, PEX1, GUCD1, ELMOD3, MAIP1, MYOF, COX6B1, LY6E, INAVA, NFKBID, STK35, NPW, TADA1, FPGS, FKBP7, PXK, RABGEF1, SLC9B1, CNTROB, AMN, L3MBTL2, NOL4L, TNK1, RWDD4, PRDM1, SLC9A1, CD59, PLEKHG5, SETD9, PANX1, VPS37C, MSI1, TM2D3, TSPAN12, UBL5, ABTB2, MATCAP2, URGCP, LINGO1, AGBL5, SACK1G, FGF2, ANKRD52, KRI1, POPDC3, ZNF383, TMSB10, DMAC2L, CMTR2, ZNF684, STX11, ZFAND4
Column: 41419_2023_6204_MOESM9_ESM.xls-data_qcctopcc-QCCs
Caption: gradually increases from QCCs to PCCs (Fig. 3B–C, Supplementary Fig. S3A, and Supplementary Table **S6**)  Table S6.xls

Paper: PMC10576032
